Paper: PMC9426045
Gene lists read by software from the paper's tables and supplementary files (Rummagene). Names were converted to human gene symbols, whatever the organism studied; row order is not kept.

Column: IJO-70-2316.nxml--Target_gene
Genes (12): CEP290 RS1 CHM RPGR CNGA3 CYP4V2 RLBP1 MERTK CNGB3 RPE65 GUCY2D MYO7A
